Paper: PMC11006749
Gene lists read by software from the paper's tables and supplementary files (Rummagene). Names were converted to human gene symbols, whatever the organism studied; row order is not kept.

Column: 424_2023_Article_2876.nxml-Table_1-Gene
Genes (27): SLC9A3, SLC9A5, SLC4A8, SLC4A7, SLC16A8, SLC26A6, SLC9A8, SLC4A10, SLC16A7, SLC9C1, SLC4A4, SLC4A3, SLC9A1, SLC9A7, SLC4A9, SLC16A3, SLC26A9, SLC9A9, SLC9A2, SLC4A5, SLC26A4, SLC26A3, SLC4A1, SLC9A6, SLC9B2, SLC4A2, SLC16A1
